Source: Rummagene, which extracts columns of genes from supplementary tables. Genes are given as human symbols even where the study used another organism, and not in the table's order.

Genes (131): ACTA2 ADRA2A AGTR1 APCDD1L APCS ARHGAP40 ATP10B ATP8B2 B3GNT6 BCL2L11 BDKRB2 BGN BMF BRSK1 C11orf96 C14orf132 C1orf21 C2CD4C CAVIN3 CD52 CDHR5 CLIC5 COMP COX6B2 CP CPA4 CRIP1 CRP CYP24A1 DCLK1 DHRS2 DNAJC12 DPYSL3 DSC3 EBF4 EDA2R EGLN3 FAM3D FBLN2 FBN1 FLRT2 FLT3LG FN1 FOXD1 FRY FXYD2 GABRP GATA3 GCOM1 GFPT2 GLDC GLDN HMSD IGF2BP1 IGFBP2 IGSF1 IL6 IRX3 ITGB3 KCNMB4 KIF5C KLK10 KLK6 LOX LRAT LUZP2 MB MEIS3 MFAP2 MILR1 MORN5 MS4A8 MSMB MUC3A MXRA5 MYO3A MYO7B NACAD NDNF NMU NPC1L1 NPPB NXPH4 NYAP2 OLFM1 OLFML2A PDX1 PIEZO2 PLCB1 PLCXD3 PPBP PRSS1 PTGS2 RASD2 RASL12 RND2 S100P SAA2-SAA4 SEMA3A SEMA3F SIRPA SLC2A2 SNAP25 SOX7 SPATA18 SPESP1 SPINK4 SPRR1A SPRR1B SPRR3 SRGAP2 SYT11 SYT8 TBX18 TENM3 TFAP2A THEMIS2 TMEM200A TMPRSS11E TNFRSF10C TNFRSF1B TNNT1 TNS1 TSLP UBD WEE1 WNT6 WNT7A YPEL4 ZBED2 ZNF365
Column: ncomms14686-s2.xlsx-RNAseq_analysis_result-Supplementary_Data_1_RNAseq_analysis_result_with_fold_changes_and_a_list_of_reported_genes_differentially_expressed_in_PanIN_or_PDA
Caption: Supplementary Data 1RNAseq analysis result with fold changes and a list of reported genes differentially expressed in PanIN or PDA

Genes (35): AGTR1 APCS ATP8B2 BGN C1orf21 CD52 COMP CP CRIP1 DPYSL3 EBF4 EGLN3 FBLN2 FBN1 FN1 FXYD2 GATA3 GFPT2 IGFBP2 IL6 KLK6 LOX MFAP2 MXRA5 NMU PRSS1 PTGS2 S100P SEMA3A SEMA3F SLC2A2 SNAP25 TFAP2A TMEM200A TNFRSF1B
Column: ncomms14686-s2.xlsx-Reported_gens_in_PanIN_and_PDA-Symbol
Caption: Supplementary Data 1RNAseq analysis result with fold changes and a list of reported genes differentially expressed in PanIN or PDA

Paper: PMC5344977
